Source: Rummagene, which extracts columns of genes from supplementary tables. Genes are given as human symbols even where the study used another organism, and not in the table's order.

Genes (29): ABCA1, ADM, CDC6, CDKN1A, CPT1A, CXCL8, DDIT3, EGR1, FGF2, FGFBP1, FN1, GADD45A, GRHL3, HMGCR, HMOX1, HPGD, IL6, IRF6, IVL, JUN, MMP1, MMP2, MMP9, NR1D1, OVOL1, PPARA, RBL1, RGS2, TGM1
Column: v1.xml-TABLE_1-Gene_symbol

Genes (27): ADM, BCL6, BIRC5, CD274, CDH1, CDKN1A, CFLAR, CPT1A, CTSD, CXCL8, ETS1, EZH2, FOXO3, GSR, IL6, IL7R, LCN2, MMP2, MMP9, MUC1, MYC, NOTCH2, PEA15, RRM2, SLC4A7, TFAM, TNC
Column: v1.xml-TABLE_2-Gene_symbol

Genes (13): B2M, FLG, GRHL3, HES1, IRF6, KLF4, KRT1, KRT10, KRT13, OVOL1, RIPK4, ROCK1, TRPV3
Column: JFDS-91-0-s001.docx-0-Gene

Paper: PMC13507864
